Paper: PMC7883740
Gene lists read by software from the paper's tables and supplementary files (Rummagene). Names were converted to human gene symbols, whatever the organism studied; row order is not kept.

Column: JCB_201911130_TableS2.docx-0-Gene
Caption: was applied for efficiency correction (Pfaffl, 2001). Primers used for RT-qPCR are listed in **Table S2**  lists primers used for RT-qPCR  Click here for additional data file
Genes (9): USP3 RNF169 RAD18 USP48 USP11 GAPDH BARD1 USP51 USP16
